Gene lists read by software from the paper's tables and supplementary files (Rummagene). Names were converted to human gene symbols, whatever the organism studied; row order is not kept.

Genes (26): AR, ESR1, ESRRA, ESRRG, NR0B1, NR0B2, NR1H4, NR1I2, NR2C2, NR2F1, NR2F6, NR3C2, NR4A3, NR5A1, NR6A1, PPARA, PPARD, PPARG, RARA, RARB, RARG, RORA, RXRA, RXRB, RXRG, VDR
Column: 1752-0509-1-34-S3.xls-TissuePresence_Human-Unnamed_0; 1752-0509-1-34-S1.xls-synonyms-Name_trivial_preferred
Caption: were present in at least one of the tissues (see Additional files 1 and **3**)  Additional file 3Tissue presence of NRs. It contains in 4 worksheets, i) the presence or absence of NRs in the 61 normal human tissues, ii) the number of human tissues where any potential pair of NRs is co-expressed, iii) the presence or absence of NRs in the 39 normal mouse tissues, iv) the number of mouse tissues where any potential pair of NRs is co-expressed  Click here for file

Genes (48): AR, ESR1, ESR2, ESRRA, ESRRB, ESRRG, HNF4A, HNF4G, NR0B1, NR0B2, NR1D1, NR1D2, NR1H2, NR1H3, NR1H4, NR1I2, NR1I3, NR2C1, NR2C2, NR2E1, NR2E3, NR2F1, NR2F2, NR2F6, NR3C1, NR3C2, NR4A1, NR4A2, NR4A3, NR5A1, NR5A2, NR6A1, PGR, PPARA, PPARD, PPARG, RARA, RARB, RARG, RORA, RORB, RORC, RXRA, RXRB, RXRG, THRA, THRB, VDR
Column: 1752-0509-1-34-S3.xls-TissuePresence_Human-Unnamed_1; 1752-0509-1-34-S3.xls-CoexpressionMatrix_Human-Unnamed_0; 1752-0509-1-34-S3.xls-TissuePresence_Mouse-Unnamed_0; 1752-0509-1-34-S3.xls-CoexpressionMatrix_Mouse-Unnamed_0; 1752-0509-1-34-S1.xls-synonyms-Name_nomenclature_NuclearDB; and 1 more

Genes (46): AR, ESR1, ESR2, ESRRA, ESRRB, ESRRG, HNF4A, HNF4G, NR0B1, NR0B2, NR1D1, NR1D2, NR1H2, NR1H3, NR1H4, NR1I2, NR1I3, NR2C1, NR2E1, NR2E3, NR2F1, NR2F2, NR2F6, NR3C1, NR3C2, NR4A1, NR4A2, NR4A3, NR5A1, NR5A2, NR6A1, PGR, PPARD, PPARG, RARA, RARB, RARG, RORA, RORB, RORC, RXRA, RXRB, RXRG, THRA, THRB, VDR
Column: 1752-0509-1-34-S3.xls-TissuePresence_Human-Unnamed_2

Genes (45): AR, ESR1, ESR2, ESRRA, ESRRB, ESRRG, GRIN2A, GRIN2B, GRIN3A, HNF4A, NR0B1, NR0B2, NR1D1, NR1H2, NR1H3, NR1H4, NR1I2, NR1I3, NR2C1, NR2C2, NR2E3, NR2F1, NR2F2, NR2F6, NR3C1, NR3C2, NR4A1, NR4A2, NR4A3, NR5A1, NR5A2, PGR, PPARA, PPARD, PPARG, RARA, RARB, RARG, RORA, RXRA, RXRB, RXRG, THRA, THRB, VDR
Column: 1752-0509-1-34-S2.xls-raw_data-Unnamed_2; 1752-0509-1-34-S2.xls-raw_data-Unnamed_4
Caption: that described a physical or protein-DNA interaction were marked (see Additional files 1 and **2**)  Additional file 2Sentences from text-mining. It contains all the manually curated sentences that describe a protein-protein interaction, and the PUMED identifier of the relevant document  Click here for file

Genes (30): AR, ESR1, ESR2, ESRRA, ESRRB, ESRRG, HNF4A, HNF4G, NR0B1, NR1D1, NR1H2, NR1I2, NR2E3, NR2F6, NR3C1, NR3C2, NR4A1, NR5A2, NR6A1, PGR, PPARA, PPARD, PPARG, RARA, RXRA, RXRB, RXRG, THRA, THRB, ZNF268
Column: 1752-0509-1-34-S1.xls-synonyms-Synonyms
Caption: effort ii data from the most comprehensive and publicly available protein-protein interaction database, HPRD [**1**]  Additional file 1NR Interactions. It contains in 6 worksheets i)the Nomenclature and synonyms of NRs, ii) the protein-protein interactions, their source, the level of confidence, in how many tissues they are co-expressed, iii) the same as previous worksheet, but each interaction mentioned only once, not in both directions, iv) the predicted protein-protein interactions and in how many tissues they are expressed, v) the analysis of distribution of connectivity for the NR protein interaction network, vi) the protein-DNA interactions  Click here for file

Genes (30): AR, ESR1, ESR2, ESRRA, ESRRB, NR0B1, NR1D1, NR1H2, NR1H3, NR1H4, NR1I3, NR2F1, NR2F2, NR4A1, NR4A2, NR5A1, NR5A2, PPARA, PPARG, PRAM1, RARB, RARG, ROR1, RORB, RORC, RXRB, TEC, THRA, THRB, ZNF267
Column: 1752-0509-1-34-S1.xls-synonyms-Unnamed_13

Genes (17): AR, ESR1, ESR2, NPM1, NR0B1, NR1D1, NR1D2, NR2F1, NR4A3, NR5A1, PPARD, RARB, ROR2, RORB, RORC, THRA, UCN2
Column: 1752-0509-1-34-S1.xls-synonyms-Unnamed_14

Genes (12): AR, ESR1, ESR2, NPM1, NR1H2, NR1I3, NR2F1, NR4A2, PPARD, RORA, THRA, THRB
Column: 1752-0509-1-34-S1.xls-synonyms-Unnamed_15

Genes (7): AR, NR2F1, NR4A1, PPARD, RORA, THRA, THRB
Column: 1752-0509-1-34-S1.xls-synonyms-Unnamed_16

Genes (6): AR, NR1I2, NR2F1, NR4A1, PPARD, THRB
Column: 1752-0509-1-34-S1.xls-synonyms-Unnamed_17

Genes (44): AR, ESR1, ESR2, ESRRA, ESRRB, ESRRG, HNF4A, HNF4G, NR0B1, NR0B2, NR1D1, NR1D2, NR1H2, NR1H3, NR1H4, NR1I2, NR1I3, NR2C1, NR2C2, NR2E3, NR2F1, NR2F2, NR2F6, NR3C1, NR3C2, NR4A1, NR4A2, NR4A3, NR5A1, NR5A2, PGR, PPARA, PPARD, PPARG, RARA, RARB, RARG, RORA, RXRA, RXRB, RXRG, THRA, THRB, VDR
Column: 1752-0509-1-34-S1.xls-interactions___expression-Interactor_A_nomenclature_name; 1752-0509-1-34-S1.xls-interactions___expression-Interactor_B_nomenclature_name

Genes (40): AR, ESR1, ESR2, ESRRA, ESRRB, ESRRG, HNF4A, NR0B1, NR0B2, NR1D1, NR1D2, NR1H2, NR1H3, NR1H4, NR1I2, NR1I3, NR2C1, NR2C2, NR2F1, NR2F2, NR2F6, NR3C1, NR3C2, NR4A1, NR4A2, NR4A3, PGR, PPARA, PPARD, PPARG, RARA, RARB, RARG, RORA, RXRA, RXRB, RXRG, THRA, THRB, VDR
Column: 1752-0509-1-34-S1.xls-interactions_expression_nr-Interactor_A_nomenclature_name

Genes (40): AR, ESR1, ESR2, ESRRA, ESRRB, ESRRG, HNF4A, HNF4G, NR1D1, NR1D2, NR1H2, NR1H3, NR1I2, NR1I3, NR2C2, NR2E3, NR2F1, NR2F2, NR2F6, NR3C1, NR3C2, NR4A1, NR4A2, NR4A3, NR5A1, NR5A2, PGR, PPARA, PPARD, PPARG, RARA, RARB, RARG, RORA, RXRA, RXRB, RXRG, THRA, THRB, VDR
Column: 1752-0509-1-34-S1.xls-interactions_expression_nr-Interactor_B_nomenclature_name

Genes (30): AR, ESR1, ESR2, ESRRA, ESRRB, NR0B1, NR0B2, NR1H4, NR1I2, NR1I3, NR2C1, NR2C2, NR2F1, NR2F2, NR2F6, NR3C1, NR3C2, PGR, PPARA, PPARD, PPARG, RARA, RARB, RARG, RXRA, RXRB, RXRG, THRA, THRB, VDR
Column: 1752-0509-1-34-S1.xls-predicted_ints-Predicted_interactions_based_on_sequence_homology

Genes (33): AR, ESR1, ESR2, ESRRB, ESRRG, HNF4A, HNF4G, NR1H2, NR1H3, NR1H4, NR1I2, NR1I3, NR2C1, NR2F1, NR2F2, NR2F6, NR3C1, NR3C2, NR4A1, NR4A2, NR4A3, NR5A1, PGR, PPARA, PPARD, PPARG, RARA, RARB, RARG, RXRA, RXRB, RXRG, VDR
Column: 1752-0509-1-34-S1.xls-predicted_ints-Unnamed_1

Genes (43): AR, ESR1, ESR2, ESRRA, ESRRB, ESRRG, HNF4A, HNF4G, NR0B1, NR0B2, NR1D1, NR1D2, NR1H2, NR1H3, NR1H4, NR1I2, NR1I3, NR2C1, NR2C2, NR2F1, NR2F2, NR2F6, NR3C1, NR3C2, NR4A1, NR4A2, NR4A3, NR5A1, NR5A2, PGR, PPARA, PPARD, PPARG, RARA, RARB, RARG, RORA, RXRA, RXRB, RXRG, THRA, THRB, VDR
Column: 1752-0509-1-34-S1.xls-interactions_distribution-all_interactions_L1_L2_L3

Genes (38): AR, ESR1, ESR2, ESRRA, ESRRB, ESRRG, HNF4A, NR1D1, NR1D2, NR1H2, NR1H3, NR1H4, NR1I2, NR1I3, NR2C1, NR2C2, NR2F1, NR2F2, NR2F6, NR3C1, NR3C2, NR4A1, NR4A2, NR4A3, PGR, PPARA, PPARD, PPARG, RARA, RARB, RARG, RORA, RXRA, RXRB, RXRG, THRA, THRB, VDR
Column: 1752-0509-1-34-S1.xls-interactions_distribution-d1_d2_dimers_L1_L2_L3

Genes (34): AR, ESR1, ESR2, ESRRA, ESRRB, ESRRG, HNF4A, HNF4G, NR0B1, NR0B2, NR1H2, NR1H3, NR1I2, NR1I3, NR2C1, NR2C2, NR2F1, NR2F2, NR2F6, NR3C1, NR4A1, NR4A2, NR4A3, NR5A1, NR5A2, PGR, PPARA, PPARD, PPARG, RARA, RARG, RXRA, RXRB, VDR
Column: 1752-0509-1-34-S1.xls-interactions_distribution-non_d1_d2_interactions_L1_L2_L3

Paper: PMC1971058
